Gene lists read by software from the paper's tables and supplementary files (Rummagene). Names were converted to human gene symbols, whatever the organism studied; row order is not kept.

Genes (21): NLRP3, UBA1, TNFAIP3, OTULIN, REXO2, STING1, PMVK, CDC42, CASP1, ARF1, COPA, NLRC4, TBK1, NLRP1, SHARPIN, RIPK1, IL1R1, RIPK3, IKBKG, NFKB1, PSTPIP1
Column: v1.xml-Table_1-Gene_s

Genes (5): OTULIN, NLRP12, CDC42, TNFAIP3, NLRP3
Column: v1.xml-Table_3-Gene

Paper: PMC13620470
